Paper: PMC8639101
Source: Rummagene, which extracts columns of genes from supplementary tables. Genes are given as human symbols even where the study used another organism, and not in the table's order.

Column: pone.0260089.s001.xlsx-ST4-Supplemental_Table_4_TSO500_DNA_Target_Genes_and_purpose
Caption: female, 307 male, 4 unspecified representing 31 tumor types (Fig 1, S1 Table in **S1 File**)  Supporting information.(XLSX)  Click here for additional data file
Genes (517): ABL1, ABL2, ABRAXAS1, ACVR1, ACVR1B, ADGRA2, AKT1, AKT2, AKT3, ALK, ALOX12B, AMER1, ANKRD11, ANKRD26, APC, AR, ARAF, ARFRP1, ARID1A, ARID1B, ARID2, ARID5B, ASXL1, ASXL2, ATM, ATR, ATRX, AURKA, AURKB, AXIN1, AXIN2, AXL, B2M, BAP1, BARD1, BBC3, BCL10, BCL2, BCL2L1, BCL2L11, BCL2L2, BCL6, BCOR, BCORL1, BCR, BIRC3, BLM, BMPR1A, BRAF, BRCA1, BRCA2, BRD4, BRIP1, BTG1, BTK, CALR, CARD11, CASP8, CBFB, CBL, CCN6, CCND1, CCND2, CCND3, CCNE1, CD274, CD276, CD74, CD79A, CD79B, CDC73, CDH1, CDK12, CDK4, CDK6, CDK8, CDKN1A, CDKN1B, CDKN2A, CDKN2B, CDKN2C, CEBPA, CENPA, CHD2, CHD4, CHEK1, CHEK2, CIC, COP1, CREBBP, CRKL, CRLF2, CSF1R, CSF3R, CSNK1A1, CTCF, CTLA4, CTNNA1, CTNNB1, CUL3, CUX1, CXCR4, CYLD, DAXX, DCUN1D1, DDR2, DDX41, DHX15, DICER1, DIS3, DNAJB1, DNMT1, DNMT3A, DNMT3B, DOT1L, E2F3, EED, EGFL7, EGFR, EIF1AX, EIF4A2, EIF4E, ELOC, EML4, EP300, EPCAM, EPHA3, EPHA5, EPHA7, EPHB1, ERBB2, ERBB3, ERBB4, ERCC1, ERCC2, ERCC3, ERCC4, ERCC5, ERG, ERRFI1, ESR1, ETS1, ETV1, ETV5, ETV6, EWSR1, EZH2, FANCA, FANCC, FANCD2, FANCE, FANCF, FANCG, FANCI, FANCL, FAS, FAT1, FBXW7, FGF1, FGF10, FGF14, FGF19, FGF2, FGF23, FGF3, FGF4, FGF5, FGF6, FGF7, FGF8, FGF9, FGFR1, FGFR2, FGFR3, FGFR4, FH, FLCN, FLI1, FLT1, FLT3, FLT4, FOXA1, FOXL2, FOXO1, FOXP1, FRS2, FUBP1, FYN, GABRA6, GATA1, GATA2, GATA3, GATA4, GATA6, GEN1, GID4, GLI1, GNA11, GNA13, GNAQ, GNAS, GPS2, GREM1, GRIN2A, GRM3, GSK3B, H1-2, H2BC5, H3-3A, H3-3B, H3-4, H3-5, H3C1, H3C10, H3C11, H3C12, H3C13, H3C15, H3C2, H3C3, H3C4, H3C6, H3C7, H3C8, HGF, HLA-A, HNF1A, HNRNPK, HOXB13, HRAS, HSD3B1, HSP90AA1, ICOSLG, ID3, IDH1, IDH2, IFNGR1, IGF1, IGF1R, IGF2, IKBKE, IKZF1, IL10, IL7R, INHA, INHBA, INPP4A, INPP4B, INSR, IRF2, IRF4, IRS1, IRS2, JAK1, JAK2, JAK3, JUN, KAT6A, KDM5A, KDM5C, KDM6A, KDR, KEAP1, KEL, KIF5B, KIT, KLF4, KLHL6, KMT2A, KMT2B, KMT2C, KMT2D, KRAS, LAMP1, LATS1, LATS2, LMO1, LRP1B, LYN, LZTR1, MAGI2, MALT1, MAP2K1, MAP2K2, MAP2K4, MAP3K1, MAP3K13, MAP3K14, MAP3K4, MAPK1, MAPK3, MAX, MCL1, MDC1, MDM2, MDM4, MED12, MEF2B, MEN1, MET, MGA, MITF, MLH1, MLLT3, MPL, MRE11, MSH2, MSH3, MSH6, MST1, MST1R, MTOR, MUTYH, MYB, MYC, MYCL, MYCN, MYD88, MYOD1, NAB2, NBN, NCOA3, NCOR1, NEGR1, NF1, NF2, NFE2L2, NFKBIA, NKX2-1, NKX3-1, NOTCH1, NOTCH2, NOTCH3, NOTCH4, NPM1, NRAS, NRG1, NSD1, NTRK1, NTRK2, NTRK3, NUP93, NUTM1, PAK1, PAK3, PAK5, PALB2, PARP1, PAX3, PAX5, PAX7, PAX8, PBRM1, PDCD1, PDCD1LG2, PDGFRA, PDGFRB, PDK1, PDPK1, PGR, PHF6, PHOX2B, PIK3C2B, PIK3C2G, PIK3C3, PIK3CA, PIK3CB, PIK3CD, PIK3CG, PIK3R1, PIK3R2, PIK3R3, PIM1, PLCG2, PLK2, PMAIP1, PMS1, PMS2, PNRC1, POLD1, POLE, PPARG, PPM1D, PPP2R1A, PPP2R2A, PPP6C, PRDM1, PREX2, PRKAR1A, PRKCI, PRKDC, PRKN, PRSS8, PTCH1, PTEN, PTPN11, PTPRD, PTPRS, PTPRT, QKI, RAB35, RAC1, RAD21, RAD50, RAD51, RAD51B, RAD51C, RAD51D, RAD52, RAD54L, RAF1, RANBP2, RARA, RASA1, RB1, RBM10, RECQL4, REL, RET, RHEB, RHOA, RICTOR, RIT1, RNF43, ROS1, RPS6KA4, RPS6KB1, RPS6KB2, RPTOR, RUNX1, RUNX1T1, RYBP, SDHA, SDHAF2, SDHB, SDHC, SDHD, SETBP1, SETD2, SF3B1, SH2B3, SH2D1A, SHQ1, SLIT2, SLX4, SMAD2, SMAD3, SMAD4, SMARCA4, SMARCB1, SMARCD1, SMC1A, SMC3, SMO, SNCAIP, SOCS1, SOX10, SOX17, SOX2, SOX9, SPEN, SPOP, SPTA1, SRC, SRSF2, STAG1, STAG2, STAT3, STAT4, STAT5A, STAT5B, STK11, STK40, SUFU, SUZ12, SYK, TAF1, TBX3, TCF3, TCF7L2, TENT5C, TERT, TET1, TET2, TFE3, TFRC, TGFBR1, TGFBR2, TMEM127, TMPRSS2, TNFAIP3, TNFRSF14, TOP1, TOP2A, TP53, TP63, TRAF2, TRAF7, TSC1, TSC2, TSHR, U2AF1, VEGFA, VHL, VTCN1, WT1, XIAP, XPO1, XRCC2, YAP1, YES1, ZBTB2, ZBTB7A, ZFHX3, ZNF217, ZNF703, ZRSR2

Column: pone.0260089.s001.xlsx-ST12-Unnamed_10
Caption: female, 307 male, 4 unspecified representing 31 tumor types (Fig 1, S1 Table in **S1 File**)  Supporting information.(XLSX)  Click here for additional data file
Genes (32): ATM, BRCA1, BRCA2, CDH1, CDKN2A, CTNNB1, DNMT3A, ERBB2, FBXW7, GATA2, GATA3, GNAQ, KDR, KIT, KRAS, MED12, MSH2, NF1, NF2, NFE2L2, NOTCH1, PAX5, PIK3R1, PTCH1, PTEN, RB1, SMARCB1, STK11, TET2, TP53, TSC2, WT1

Column: pone.0260089.s001.xlsx-ST12-Unnamed_27
Caption: female, 307 male, 4 unspecified representing 31 tumor types (Fig 1, S1 Table in **S1 File**)  Supporting information.(XLSX)  Click here for additional data file
Genes (14): ATM, BRCA1, BRCA2, CDH1, CDKN2A, CTNNB1, ERBB2, FBXW7, GATA2, KRAS, MED12, RB1, STK11, TP53

Column: pone.0260089.s001.xlsx-ST14-Supplemental_Table_14_TSO500_vNGS-_Discordant_Copy_Gain
Caption: female, 307 male, 4 unspecified representing 31 tumor types (Fig 1, S1 Table in **S1 File**)  Supporting information.(XLSX)  Click here for additional data file
Genes (10): CCND1, CDK4, EGFR, FGFR1, KIT, KRAS, MAX, MDM2, MET, MYC

Column: pone.0260089.s001.xlsx-ST17-Supplemental_Table_17_Concordance_summary_for_Fusions_and_Splice_Variants
Caption: female, 307 male, 4 unspecified representing 31 tumor types (Fig 1, S1 Table in **S1 File**)  Supporting information.(XLSX)  Click here for additional data file
Genes (10): ALK, EGFR, FGFR2, FGFR3, MET, NTRK1, NTRK2, NTRK3, RET, ROS1

Column: pone.0260089.s001.xlsx-ST24-Unnamed_3
Caption: female, 307 male, 4 unspecified representing 31 tumor types (Fig 1, S1 Table in **S1 File**)  Supporting information.(XLSX)  Click here for additional data file
Genes (17): AR, CCND1, CCNE1, CDK4, CDK6, EGFR, ERBB2, FGFR1, FGFR2, KIT, KRAS, MDM2, MET, MYC, MYCN, PDGFRA, PIK3CA
